Paper: PMC8209599
Source: Rummagene, which extracts columns of genes from supplementary tables. Genes are given as human symbols even where the study used another organism, and not in the table's order.

Column: CAM4-10-4150-s007.docx-0-gene
Caption: and Kaplan–Meier analyses (p < 0.01) derived from 374 DEGs (Figure 5C and Table **S1**)  Table S1  Click here for additional data file
Genes (13): PTPRC, BTK, ICAM3, TASL, JAML, CCR2, CD33, TLR7, SLAMF1, CLEC17A, P2RY13, CD200R1, RUBCNL

Column: CAM4-10-4150-s005.xlsx-Immune_Diff-gene
Caption: Supplementary Material  Click here for additional data file
Genes (756): CALHM6, KRT83, PTGDS, TASL, HLA-DQB1, CR2, ACKR1, P2RX1, HLA-DRB5, SIGLEC10, TNF, CCL21, RGS1, AKR7A3, TTC24, SUSD3, FCGR3A, GNLY, TTR, SOX11, AIM2, NCF4, CHRNA9, ITGAX, HS3ST3B1, ADAMTS8, HES6, KBTBD8, AGTR2, SLC28A2, CD40LG, ARL14EPL, FOLR2, ENO3, SLAMF8, ALOX5, PIK3AP1, GIMAP7, TCL1A, CCR1, SLC25A21, HTRA4, ADH1B, PEAK3, PTCRA, CD300LF, HHATL, CHRNB2, GIMAP4, TFEC, CD1C, GAB3, CD3E, MT1M, IL24, MAFB, NPC1L1, TLR8, FPR2, DEPDC7, CD27, TMEM236, CD19, TESPA1, CCR7, SFTPC, GPR15, ITK, THPO, LCN15, HAVCR2, BTK, SPIB, HLA-DRA, NLRC4, HLA-DRB1, DOCK8, TREM2, FCN1, NCF1, CLEC4E, C1QC, CEACAM8, OSM, SIGLEC1, CD80, IL1B, CHI3L1, ASB2, LILRB3, SLC10A4, SLA2, MMP25, CCL4, DPEP2, POU6F2, CALML3, LAT2, LILRB5, STAP1, UPK3B, HAMP, SCIMP, KLHL6, EREG, LPXN, TMEM273, IL18BP, IL27, PLD4, BTNL8, SIGLEC11, GRAP2, ABI3BP, CFP, IL4I1, MAP4K1, SPINT4, C1orf141, TNFRSF13B, GPR65, CD180, SMKR1, GFRA2, POU4F1, BPIFB4, TNFRSF17, IGLL1, FBN3, HLA-DOA, CRLF1, CD2, TIFAB, GNGT2, LRRC26, NCF2, COLEC11, ALX3, LILRB1, C11orf21, ABCC8, PTPRC, ERVMER34-1, GNRH2, CRB2, C17orf78, SERPINA9, RASGRP4, MSMB, SNX31, ICOS, MAGEA3, DCAF12L2, BPIFA1, FCRL3, HCST, SLC5A12, MNDA, GIMAP6, GPR84, SACK1F, CNR2, FCRL5, HLA-DMB, CIITA, CD74, C1orf162, UBD, SIRPA, PPP1R16B, ZNF683, DLX6, WIPF1, CTSW, PTAFR, CYTIP, ELAPOR1, KCNJ10, SAA4, ITLN1, ZNF831, HSD11B1, LTA, ITGAM, PPARGC1A, KEL, THEMIS, GPT2, BNC1, APOL3, TYROBP, CTLA4, MS4A6A, APOH, RTN1, HOXC10, BARX1, G0S2, FCGR2B, HPGDS, IL2RB, OGN, LGALS2, FCGR1A, NECAB2, CCL13, SIX2, SPI1, TRAF3IP3, LYZ, OLR1, GAPT, KLK12, PLA2G2D, IL21R, CCL23, MCOLN2, PTPRQ, FGL1, KCNK13, AIF1, ADPRHL1, TPSD1, CD33, APOC2, LILRA4, C2CD4D, MSR1, RASGRP2, GBP4, LRRC25, RBM46, TNFRSF9, PROC, CXorf65, NOS2, TRPM5, FGD2, GPR55, PLAAT4, KIF1A, CD79A, OGDHL, ZBP1, SCGB1A1, KCNE1, CCL1, CD300A, CR1, BCAN, SLC31A2, HCK, XCL2, CD22, CD247, TESC, IGLL5, MCEMP1, COL6A5, SLA, DNASE2B, DCSTAMP, ARHGAP25, MYO1F, FPR3, GBP1, SLAMF1, CD37, RHOXF1, IL2RA, NFAM1, SLC38A3, CBR1, GPR174, TFF3, PRMT8, CYTH4, KLRB1, KCNQ2, IL10, CELF3, CD1B, CTSG, MZB1, CLEC4G, CD274, RGS18, VSTM1, CDX1, DOK3, ETNPPL, ACAP1, FCRL4, COL6A6, BFSP2, TBC1D10C, EXOC3L4, TAGAP, FPR1, TERT, MATK, ATP6V1B1, TIMD4, ITGAL, CD86, GPR183, HK3, CXCL9, FYB1, HLA-DPA1, MS4A6E, LCK, SERTM1, FOXN4, MCHR1, APOBEC3G, GIMAP8, ADGRE1, OSCAR, AQP9, FOXI3, RASAL3, TRAT1, FLT3, C1QB, JAML, CLCNKA, PYHIN1, CD69, CSF2RB, RSPO1, OR2I1, MS4A7, SCML4, ACSM5, FGR, CD8B, PIK3R6, CXCL6, RUBCNL, LILRA6, TLR7, PRF1, BPIFB2, MSI1, HOXC13, CLEC7A, SP140, ATP6V0D2, APOE, PRAM1, AOAH, CXXC4, PLA2G10, NPW, CD72, CD200R1, SLC15A3, RNF186, A4GNT, LY9, EYS, NPY4R, AMPD1, SIRPB2, LRFN2, ANKRD18B, MMP9, SHISAL2A, NKAIN1, HLA-DPB1, EVI2B, SELPLG, ARHGAP9, KLHDC7B, MS4A4A, SLC7A2, SST, IFNG, WFDC6, NCR1, CLEC17A, ALOX5AP, LAX1, CCL26, PDX1, NOL4, MYCN, FASLG, CSF2RA, CD244, ZAP70, HLA-DQA2, C16orf54, SLCO2B1, AGER, HMGCS2, P2RY10, JCHAIN, HLA-DOB, CD209, LGI3, LEFTY1, EBI3, SNX20, BTLA, SPATC1, CLC, F13A1, KIR2DL4, GLP2R, STX11, TFF1, LTF, CRTAM, OPRD1, CD163, CXCR3, IRF8, LILRB2, SLFN12L, MS4A1, IKZF3, DNAJC5B, KLRD1, FUT7, IGSF6, CLEC6A, KLRC1, LILRA1, HLA-F, UBE2U, CXCL10, GZMK, IFFO1, GPR18, NKG7, CHRNA5, FXYD4, SELL, FAM78A, CD96, CCL19, SEC14L3, CRYBA2, CCR8, CASKIN1, MARCO, PDPN, STAC, IKZF1, RARRES1, KLRC4, SAXO5, SAMD3, WARS1, KLRK1, ABCD2, BIRC3, CHRM3, AANAT, SAMSN1, CD48, IL22RA2, FCN3, FABP4, CMKLR1, CARD16, SAMD9L, SPN, GIMAP1, SYCP2L, SLC1A3, CD226, PRKCB, SLAMF6, HOXC12, TNFRSF8, PIK3R5, CD300E, RFX6, CCL14, XIRP1, SLC38A8, GMFG, SH2D1A, WAS, P2RY13, GIMAP2, NIBAN3, GIMAP5, PKHD1L1, RAC2, CREB3L3, ADTRP, CSF1R, COL2A1, PTGER4, FCER1G, GZMH, SAMHD1, IL7R, LCP1, XCR1, CD5, NLRP3, ATP6V1C2, PRG4, CCL3, GPNMB, SOST, CDH18, NLRC3, TAT, CTXND1, NCKAP1L, CD79B, PAX5, ARHGAP30, PLA2G4A, SIGLEC8, INPP5D, DOK2, TSPAN32, CLEC9A, PSTPIP1, RNASE2, BPIFA2, PITX2, PTX3, IRF4, GREB1, NXF3, PLA2G7, TMIGD2, EVI2A, S100P, GPR25, TLR10, VTN, ADAMDEC1, C1QA, APBB1IP, GFY, BIN2, BLK, KRT1, SLC7A7, PTPN7, CYSLTR2, TMIGD3, FCRL1, FCRLA, CASP5, LRRC38, CD4, LCNL1, CCL4L2, CCR2, LST1, TCF21, NUGGC, GRK1, MYBPC2, FSTL4, CORO1A, GBP5, SIGLEC9, ITGB7, OR4C6, PTPN22, CXCL13, B2M, FCMR, FOXP3, CD28, C3AR1, CD3G, CLEC10A, CXCL11, S100A8, AGAP2, MILR1, SLC29A4, PI16, TNFSF8, SIT1, CD8A, CXCR4, LAG3, SLAMF7, HAP1, IL10RA, EPYC, CD300C, TLR4, CTSS, GZMB, APOC1, BCL2A1, SIRPG, CST7, INHA, ARHGAP15, DQX1, IL16, HGD, GZMA, NR0B1, ITM2A, CABYR, RNASE6, HOXC11, DKK4, CSF2, TREML1, SIGLEC7, CD14, CXCR6, SH2D6, TRPV2, CCL18, ARMH2, CCL3L1, LAPTM5, LCN6, SASH3, CLEC4D, HOXC9, DOCK2, ITGAD, SYT7, PARP15, CD52, PARVG, P2RY8, CD40, PIK3CG, COL25A1, PTPRO, VEGFD, DUSP2, PSMB9, ABI3, KCNU1, LILRB4, AKR1C2, SPINK6, SLC6A4, CD101, CCRL2, SIGLEC14, IDO1, HAPLN3, FMO2, P2RX7, ARRDC5, CYBB, ODC1, CD6, FCER2, CLEC4A, NKX2-3, IL18RAP, CASP1, TNFRSF13C, GPIHBP1, CHIT1, CASS4, HLA-DQA1, LY86, MAGEA1, PDCD1, ELANE, LAIR1, LTB, VSIG4, TIGIT, NAIP, SAA2, CD70, AZU1, SCGB3A1, ICAM3, HPR, CD1E, IL2RG, MPEG1, RUNX3, CCL8, ITGB2, CCL5, FOLR3, IL9R, UCHL1, CLEC12A, TNFSF13B, OVCH1, DACT2, SOHLH1, CCR5, TIPE2, DLL3, EOMES, ASPNAT, PTGDR, FERMT3, IL12RB1, C7, GFI1, NRROS, TMEM59L, SIRPB1, TMEM150B, CD3D, S100B, PILRA, PLEK, LCP2, TMEM52B, CD53, MFAP4, VPREB3, KLRC4-KLRK1, MS4A14, HLA-B, IL13RA2, CLEC4C, ATOH7, FDCSP, WDR72, B4GALNT4, ASGR2, CD84, DDC, POU2AF1, MEFV, MAGEA6, ARHGEF6, SLC16A14, LILRA5, CCL17, PDCD1LG2, UBASH3A, TUBB4A, CCR4, P2RY12, CGA, SPINK4, NCR3, MRC1, RCSD1, CD300LG, GPR34, GPX2, KRT79

Column: CAM4-10-4150-s006.xlsx-Stromal_Diff-gene
Caption: Supplementary Material  Click here for additional data file
Genes (777): CPZ, PTPRQ, PLXDC2, ALDH3A1, HBD, KCNMB1, CDH23, DTHD1, CCR1, CCL13, S100B, PLEK, ZNF385D, HS3ST2, ZEB1, SLA, TUBAL3, RYR2, CCDC141, COL5A2, CD53, RASGRF2, POU5F1B, TPSAB1, SSPN, LYVE1, MS4A14, AXL, SPP1, CD200R1, COL14A1, SIRPB2, ITGA8, MOXD1, PTGIR, PDGFRB, RUNX1T1, ELAVL3, DCN, COL8A1, CD93, IRAG1, FAM228A, THY1, ALPK2, GFY, HTR2A, CCDC154, CD209, SH2D6, CYP1A2, MXRA5, ADCYAP1R1, PDX1, CELF3, ANTXR1, DNASE2B, SMOC2, CD1C, SLAMF6, DEFB1, ITK, SAMSN1, DOCK2, DAB2, MYRFL, ITGBL1, HES6, ZNF469, LILRA4, HTRA1, NLRC4, ISLR, CXCL11, FAT4, NKAIN1, IGFL3, AGTR2, CYSLTR2, C6orf15, HMCN1, GPR68, GAL3ST4, DPYS, WNT10A, BTLA, PDLIM3, GFRA2, CTSG, SGIP1, P2RY12, CBLN1, GPR84, IGF1, IL10, NECAB2, IGSF21, C1QB, CST2, CYP4F11, NQO1, SIGLEC10, CD200, AGRP, MRGPRF, BPIFA2, COL5A1, INSYN2B, KLK13, GPR82, RNASE6, LAIR1, SLIT2, CD33, LRRTM2, TEK, SIGLEC7, FXYD4, INSL4, PPARGC1A, TFEC, GBP4, OMD, CILP, CXCL10, CBR1, CHRNA6, CORIN, FGF10, MMRN1, PDCD1LG2, NETO1, CIMIP2A, SOX2, C1orf141, CTHRC1, NID2, LAMP5, PMP22, DOK2, SLCO2B1, STAB2, COLEC12, SLC1A3, MS4A6A, DIO2, PLAU, CILP2, DACT2, PRG4, IGFBP2, SGCD, F13A1, CLSTN2, CPED1, LSAMP, KLRD1, IL7R, SYNPO2, FHL1, LILRA6, CSF2, MAFB, MMP3, GPR174, ASPN, ITLN1, ST6GALNAC5, CD4, C5AR1, SELL, SERPINE1, GAL3ST2, ADGRE3, EVI2A, GIMAP6, FN1, TBX5, CKMT1B, PTCRA, CABYR, BARX1, GPIHBP1, EDDM3A, COL6A5, CXCL12, CD84, PKHD1L1, NOX4, GSTA1, SERPINB7, RP1, TEX26, PRND, CPA4, XIRP1, JCHAIN, ABCA8, AOAH, GALNT15, CD1B, AIF1, PRDM6, TIMD4, ENTPD8, LRRC26, GAS1, KRT1, SACK1F, MS4A6E, ACTL8, A4GNT, FPR2, FGL1, FCN1, HIGD1C, NRG4, GSTM5, THBS2, CCR8, TMEM100, BCL2A1, SLAMF8, HSD11B1, FCER1G, ADAMTS12, PTGDR, COL11A1, AMPD1, COL8A2, ABCA6, IL2RA, SCARF2, GPR171, SIGLEC1, FGF7, ERVFRD-1, SEMA7A, COL6A6, SCN7A, TNFRSF17, SIRPB1, CCNO, CD14, ADAM12, OGN, KRT6B, CD180, KLRC4, CDK15, CNR2, SSC5D, MCEMP1, SPN, GPR183, COMP, CCL23, MMP11, CCR4, C1QTNF7, MMP7, CCR2, CCL14, ICAM3, KLHL6, IGLL5, PDPN, PLN, CLPSL2, ETNPPL, CASP5, PRRX1, RANBP3L, COL1A2, IL1B, RSPO1, IKZF1, ADAMTS2, DLG2, DCSTAMP, KLK8, GNG2, CNRIP1, VCAM1, IL21R, IL1A, KLHL4, MSR1, CD1E, GNRH2, ZG16, PTGDS, SLC38A8, PRKG1, PTX3, SLC8A1, EOMES, FPR3, KLK12, FOXN4, S100P, TCF21, SIGLEC14, C3AR1, LTF, HS3ST3B1, GPC6, SLC7A9, OSCAR, RNF183, F2, CYTIP, ARHGEF6, IRF8, ADPRHL1, STAB1, CLMP, COL15A1, VSIG4, CLEC4D, PDGFRA, SIGLEC11, JPH2, CALHM6, DDR2, DACT3, CAMK4, CSF2RB, A2M, ZNF831, SERTM1, LRRC4C, CKMT1A, PLXNC1, CD52, SAMD3, CCN4, CHRNA5, ACTG2, AMBP, IL10RA, FBN1, ATOH7, PRKCB, RHOV, COL6A3, CLEC4C, MAGEA1, ZBTB20, TSHZ3, FCRL1, APCDD1L, CA1, CD226, TAGLN, HAS1, CYBB, FGD5, TLR7, WNT2, AQP9, NALCN, CSDC2, BGN, TIMP2, GREM1, TMEM119, WSCD2, GFRA1, UNC5C, TMEM273, TAS2R43, AOC1, HS3ST3A1, C12orf56, POU2AF3, SFRP2, XPNPEP2, GPX2, TLR8, JAML, PCOLCE, ANGPTL7, FYB1, GIMAP5, RGS18, TLR4, MSC, ITIH5, ZNF460, FNDC1, CTSV, GLP2R, RTN1, BCHE, CCR5, LILRB4, SCRG1, EPYC, GFPT2, CALD1, SLC24A2, CD3G, TMEM26, PLPP4, SCIMP, ADAMTS16, AKR1C4, STAP1, SAA2, LCP2, LTBP2, CD79B, PRELP, DKK4, PCDHGA12, TFF1, BCAN, OMG, FCGR2B, ABCA9, SUGCT, FGF1, SLIT3, PILRA, GIMAP4, IL22RA2, TSPAN2, HPSE2, CAMK1G, HTR2C, RARRES2, HTRA3, BTK, COL16A1, TMIGD3, PIK3CG, ODAPH, GZMK, LILRB2, GLIPR1, OR2I1, VSTM1, C1QA, ADH1B, SLC9A9, TPSD1, ADAMTS5, CMKLR1, EVI2B, AKR1C2, PTPN22, CSF1R, FPR1, TM6SF1, OLFML1, ECM2, FCGR3A, TSPAN18, PI16, MNDA, FBLN2, TMED6, OGDHL, VCAN, ZACN, CXCL13, TNFSF8, CLEC10A, CALCRL, TNFSF13B, ICOS, P2RY13, COL6A1, PPBP, CPA3, LY86, P2RY10, TNFRSF9, DPT, HPR, BNC2, CD48, CD28, C8G, HGD, OLFML2B, PODN, APOA1, SPMIP5, SASH3, CYTH4, ETS1, MS4A4E, LOX, MARCO, CD300C, CR1, HLA-DQA1, BICC1, PTGER4, SFRP4, KCNQ2, GLTPD2, GPR34, ATP6V1B1, LUM, TBX10, TMEM150B, BNC1, NPW, CACNA1C, LCN15, BHLHE22, PROZ, GPR18, IGSF6, BLK, TDRD6, CD177, FEZ1, RNF186, GLT8D2, SVEP1, CRB2, CMKLR2, CD300E, MYH11, NLRP3, PIK3R5, LMOD1, PTGIS, TRPM5, TCL1A, SPINK4, SLAMF7, FBLN1, TNFAIP6, TNN, SPIB, ISM1, SIGLEC12, SYNDIG1, TMEM200A, LILRB5, ANGPTL2, GRK1, CRISPLD2, CNN1, HAVCR2, MRC1, COL12A1, MUSK, ENO3, TMEM236, CTSK, ACTA2, CLEC4A, GAS7, LAPTM5, TREM2, ADAMTS8, CYP4F3, FAP, COL5A3, ALOX5AP, C1QTNF3, TESC, TGFBI, KCNA5, GBP5, CALHM5, COL6A2, FCGR2A, IRF4, CLC, GJA5, TRAT1, CCL1, CASS4, WIPF1, EMILIN1, PYHIN1, PIK3AP1, LAMA2, PLA2G5, PLA2G10, HPGDS, CSMD2, CRTAM, MROH9, C1QTNF1, CD86, COL3A1, CASQ2, LRRN4CL, SIT1, CXCL6, KCTD12, TASL, FCRL5, ABCC8, ZNF423, MSMB, IGLL1, RUBCNL, GXYLT2, CD69, ITGAM, MS4A7, RASGRP4, ELAPOR1, MSRB3, FMO1, CMA1, NCKAP1L, THBS1, SLFN12L, RAB26, FAM13C, UPB1, RFX8, TDO2, MYLK, FABP4, TNFSF4, ZNF366, OLR1, KCNE1, PI15, GAPT, CLGN, FCRL4, GIMAP8, LIPN, PAGE5, MS4A2, MEDAG, CYP1B1, SPON1, HPDL, DCC, CLEC17A, PLPPR4, DDC, MFAP4, PIEZO2, CCL21, INHBA, CCL11, PIK3C2G, PTPRO, GPR65, FCRL3, CCDC80, LRRC15, AOC3, KBTBD8, CCN2, CD300LG, NEXN, LCN12, CRYBA2, LILRA5, KRT79, FIBIN, TYROBP, RGS1, ARHGAP15, AKR1C1, C6orf58, IBSP, ABI3BP, NAIP, CALCA, CYP2B6, GUCA1A, VEGFD, PDZRN3, SLC31A2, TNFRSF8, FCER2, LRRC38, PABPC5, CLEC6A, FCGR1A, SPARC, ATP8B4, CLEC4G, ADAMDEC1, SIGLEC9, TAGAP, DSE, PTAFR, ODC1, SGCA, MPEG1, MMP9, FLT3, HGF, PLXNA4, ITGA4, LAMA4, POSTN, SERPINA9, TAT, PADI1, ADGRA2, CD163, EPB41L2, CAPN9, MS4A1, IL16, ABCD2, MS4A4A, MMP2, ASPNAT, CX3CR1, SLAMF1, SULF1, TCF4, CD79A, AKR1C3, ITGA11, LST1, FCER1A, FOLR2, ATP6V0D2, FCRLA, CLEC5A, ZEB2, GCSAML, NKX3-2, NOTCH2NLA, HMGCS2, FDCSP, TIFAB, LILRA1, AEBP1, ANGPTL1, P2RX7, TGFB3, RGS13, THEMIS, TLR10, CCL19, GPR88, CXCL9, PTPRC, CCL18, NFAM1, DACT1, KLRC4-KLRK1, LRRC25, NKAPL, FMO2, MAB21L2, C7, COL10A1, GUCY1A2, LAX1, CDH11, MCHR1, SELPLG, CBLN4, SH2D1A, APELA, C1QC, MAMDC2, ENTHD1, INHA, CD80, HAL, HEG1, COL1A1, TIMP3, NR0B1
